Gene lists read by software from the paper's tables and supplementary files (Rummagene). Names were converted to human gene symbols, whatever the organism studied; row order is not kept.

Genes (1104): TRIM24, TTC1, ST13, OPA1, HAT1, WFS1, FBRS, RNF114, TCEAL4, NAB2, NAA38, MCTP2, PPP1R13L, HBB, PSME3, IGLL5, RAVER1, RXRB, EEF2, UBR5, PRDX2, FASN, SH3GLB1, COX6B1, XRCC6, SUMO2, ANKMY2, TGOLN2, DHCR24, KLF5, ATP2A1, SRSF12, UBA1, SARNP, RPS3A, PPIA, PNKD, WDR54, ERCC6L, GOSR1, STX16, TRA2B, COPRS, NCAPG2, TRPS1, EIF5AL1, WASF1, FTSJ3, RPF2, MAEA, ZFR, HNRNPR, CCAR2, HSPD1, THOP1, HMGB3, LIG3, AKT1, RPL31, SQLE, ALDH2, ELF5, NR2F2, SF3B2, WDR47, P2RX4, COG7, TRIM28, PLA2G15, YWHAZ, H3-5, RPL12, SEC16A, ACTB, SLU7, TIMM13, RANBP3, MTA1, GRHL2, C11orf52, SRSF9, CHORDC1, MYL11, RNF40, IRS1, SNAP29, TIMM8B, NACC1, NCKIPSD, ACBD3, PSPC1, DAZAP1, ALG5, CHCHD1, GET4, RIOX1, SHFL, KIF5A, ZNF622, TLE2, PTGES3, YTHDF3, CLIC1, ACYP2, KIF4A, STIP1, MCMBP, RPL9, FDFT1, SRSF7, ASS1, IL13RA1, MCM4, SNRPC, POLR2G, H4C1, PCID2, TUBB, TIA1, SORBS3, TNFRSF10B, TMUB1, PPM1B, B4GALT1, HSPB1, TPM2, JAK1, TUBB2A, MACO1, PKP2, SRSF6, GATAD2A, COMMD3, GTF2I, RPL19, PGD, SNRPF, DCD, MAX, SRSF5, CHCHD2, VBP1, THOC6, CHD8, TXLNA, ASMTL, KGD4, BSCL2, HLA-A, RPL29, MEF2D, SLC25A3, TSC2, TELO2, IFT122, EPM2AIP1, HNRNPA2B1, LYPLA2, COL1A1, RAB1B, HSPA8, NSD3, CWC27, GRN, RPL10A, TONSL, SNX14, KIF21A, CAMSAP2, TRPV2, H2AC20, CPSF7, NRIP1, CALM3, PTBP1, VPS45, RPL4, FOXO3, PIN1, ELF3, CRKL, RPL11, FGF2, ZFAND5, IFITM3, ZNG1A, USP13, STARD3NL, SF3B4, ZMIZ2, OAF, RPS16, WASHC3, STX6, RPL7, SLC20A1, RPS14, PML, FUS, MYH7, PPM1A, NFKB2, OTUB1, TTN, ARFGEF1, CRIM1, CREB1, PLCD3, KRT38, MAP4K3, PLEKHA5, HSPBP1, BRI3, MBD6, RPS10, FNTB, ETV3, XRCC5, RPS9, PDRG1, PTBP2, RRP1B, ORC3, HS2ST1, DDX21, HNRNPA3, TLE5, MAGED2, PLAA, WDR1, TUBB4B, YWHAQ, CTBP2, TLE3, NPM1, SF3B3, RABGEF1, PPP1CC, MAGED1, PDS5A, PLAAT3, RPL27, CBX3, SEPTIN9, H1-5, CALML3, AAMDC, EPS15L1, BCAR1, CEP131, HRG, ZMIZ1, PRPF40A, DDX39A, ANAPC2, DNAJC14, PYCR3, KLHL27, GAK, NCOA1, RPL15, KNTC1, PAWR, WDR70, FOXJ3, SMARCA2, CFL1, RPL23, MED16, UBR4, KRI1, HNRNPK, PMS1, PFDN2, H1-10, S100A13, PRMT1, MTA2, RABGAP1, FAM50A, KDM5B, MICAL1, ENO1, HOXC13, FANCI, PYGO2, LDAF1, COASY, H2BC11, GATAD2B, ACY1, SACK1H, DPY30, CALM2, TTLL12, TGFBR2, HDAC1, CUEDC1, SCAF4, H2BC12, MIF, ADAR, DCTPP1, KRT18, ARFGAP2, ATXN3, NCK2, CSRP1, CLNS1A, KRT10, KRT84, KRT1, RC3H2, CDC27, RPL18, MOV10, RPL13, QRICH1, PDGFRA, DDX55, MBD1, GALNT1, BAZ2A, CALM1, ELF1, SMARCD2, SIRT2, CDK1, ILF2, UNK, TENM2, WDR35, BCL2L13, QKI, TP53I11, CREBBP, HSPA1L, STAT1, AASS, GSTM1, ZC3HAV1L, PCIF1, HGH1, NSUN5, MED23, UPF3B, ASDURF, PARP1, PRPF39, UBXN1, OCIAD1, RAP1B, XRCC1, RRP12, PLK1, RNH1, IMMT, TEAD3, NOSIP, SNX9, WRNIP1, LDHA, SMC2, MLEC, DSTN, TAGLN2, SCAP, MASTL, NUFIP2, GOLGA3, HSPA2, KHSRP, GJA1, KDM3B, PUF60, YBX1, OSBPL3, PSMD5, ACTG1, WDR82, ELOVL1, MAGEA2B, NOM1, BAG4, RFTN1, TSEN15, WDHD1, RPS18, CCAR1, ZNRD2, HNRNPH3, DNM1, GRB2, CDC5L, XPOT, GET3, AP1M1, SNRPD3, KDM4B, RHOBTB3, ETFA, BRK1, UBTF, SKA1, DNAJB14, TAF15, VANGL1, EIF4A1, IAH1, LASP1, HSD17B7, NHERF1, RUNX1, RBM4, EP300, PRSS1, BAG6, CEPT1, RICTOR, DDX17, AUH, SMARCA4, TOR1A, MZT2B, TMEM143, RCOR1, GABARAPL2, H2AC1, RANGAP1, CELF1, HSPB8, PCBP2, POGZ, RNF149, C4A, POLR3A, HNRNPH1, ANKRD28, XAB2, HNRNPC, GINS3, SNX8, VGLL1, EFTUD2, SYNCRIP, DDX39B, PRPF4, CRIP2, CEP97, TRIM11, KRT7, TRIM33, MSH2, ARL6IP1, GPHRA, STK10, RPS4X, RTF1, HMGB1, HDGF, SSBP4, DARS1, CHMP7, HSPA5, RPP38, SGTA, KLHL42, PADI3, RMND1, KRT9, IRAK1, NUP54, PPP1R8, COG5, DNAJC7, HNRNPM, RBSN, EIF4A3, TMPO, NOTCH2, KDM1A, EIF5A, POLR2M, NCK1, TIAL1, RPL23A, NAV1, OTULIN, PRKAR1A, TFRC, GPN3, SLC75A1, RPSA, TARDBP, MYH1, PLEC, RPA1, IPO7, KIFBP, DNAJA2, GATA3, DBNL, KDM1B, EBF1, POLDIP2, ARL6IP5, DTNBP1, RBMS2, SQSTM1, FUBP1, TMED1, DNAH3, MKI67, MED24, GLMN, MOCS3, SLC20A2, TMTC3, NCOA2, HNRNPF, ZBTB40, C3, EWSR1, MLF2, PEX19, NDE1, WAPL, USP16, DNAJB1, KIF3B, SRSF3, CDK5, NQO1, RILPL1, CIRBP, YWHAG, PRPF18, GNL3L, SFTPA1, STK17B, ACTN2, RPL8, MRPL48, HERC1, MBNL1, ANP32E, EIF1AD, PAF1, PPL, HAUS1, MRGBP, UBC, ALDH18A1, UBE4A, PRIM2, PLRG1, TUBGCP5, PMS2, DFFA, HACD4, HSP90AB1, MATR3, PNN, NRAS, TBC1D13, DBT, TNPO1, TARBP2, FOSL2, EEF1G, CARNMT1, SLX9, USP5, NISCH, BAG2, RPS7, SOAT1, FEN1, UTP25, AK6, GSN, ZNF787, RPS3, SFPQ, ZFHX3, MECR, NUDT21, UBL7, NOP16, RPL3, PRKAR1B, AK1, MCM5, ABHD16A, KDELR1, DGKQ, MOCS2, SLC12A2, NR3C1, PCK2, WDR41, HNRNPU, LMO4, ARMC8, MVP, ATP5PO, HSPH1, GBP2, GRK2, LMNA, SEPTIN14, TSSC4, CHMP3, LMNB1, USE1, AHNAK, BYSL, STRN3, STOML2, HSF1, MYH2, SETD7, POLR1D, HMGN2, CUL4B, MOSPD1, TRMT10C, STRIP1, DNM2, RAPGEF2, PDSS1, ZC3H14, COX20, HNRNPA1, CLPX, A2M, C1orf35, BICC1, RPRD1A, HSPA4, SMN2, ALX1, QNG1, JUND, RNF20, KRR1, MT-ND2, PPIL2, CAMSAP3, USP7, FAM111A, DHX16, ZNF609, GLYR1, TFAP2A, SART3, PIK3C2G, PGRMC1, DPF2, PRPF6, GPN1, ZC3H11A, MAD1L1, CHCHD3, CXXC5, RBM42, BPNT2, TXN, RPS6, GSE1, MED10, JUP, SLC4A1AP, SRSF1, POLD1, DSE, RBBP5, RAB23, CRK, GINS1, MAU2, MKRN1, C1orf50, CACYBP, SMARCAL1, KRT6A, FLYWCH2, GPN2, MIEN1, NFS1, RTF2, AGO1, EEF1B2, TMSB10, CFDP1, EZR, MCM7, KHNYN, CDC42EP2, SLC27A4, DDB2, FAM120B, RPL27A, PKP3, TBL1XR1, SRSF2, SATB1, MTCL2, MTIF3, RAB6D, ALDH16A1, GRAMD2B, PNPT1, F5, UBA52, MRPL46, TFAP2C, PGM5, TOX4, RRP8, SUSD6, BTF3, FKBP5, NCOR1, CHD4, TLCD3A, NR2F6, RAN, GLS, NAPA, RALY, HNRNPA0, DCPH1, RAD17, HNRNPAB, KRT19, SLC38A2, ESR1, EEF1D, AKAP12, RPP25L, FAF1, PRAME, MCM3, HDAC3, S100A11, NELFB, GSPT2, NOP56, IGFBP5, NAP1L1, NCOR2, RPS28, EEF1A1, RAB30, KRT16, GNAL, NR1H2, TNPO2, STX18, VAMP7, FEZ2, TTC9C, RPL7A, TRPC4AP, NOP58, CBL, ZMYND8, ANXA2, ZNF703, RANBP6, SRSF10, IGSF10, SSB, DRAP1, DHX9, TCERG1, RBM12, PPID, DNAJA1, PPP2CA, PDS5B, ZNF281, STRN, ALDOA, FBL, MAP3K4, TOMM40, CISD1, PRPF31, TP53, NFIX, PKM, BMPR2, IRF2BP1, TBCB, CHAMP1, POLR3B, TUFT1, RBBP8NL, ACAT1, FUBP3, NKIRAS2, TLE1, GTF3C2, DSG2, ZC3HAV1, GLTP, WDR81, WAC, SRP9, NCOA3, RPS23, VASN, PRSS23, SYNC, ZNF217, BRAT1, LEO1, TMEM41B, KRT5, IRF2BPL, SNRPB, PCYT1A, SAMD4B, SNRNP70, DSP, CRIP1, PDXDC1, HSP90AA1, RBBP4, SLC44A2, KRT8, RACK1, CASP4, RAB3B, KPNA1, ATP1B1, SUGP1, PGK2, CTBP1, ARL15, CCDC9, ESRRA, MEMO1, PABPC1, TCF20, NONO, CPNE3, EHBP1, PRKDC, HNRNPDL, CSE1L, TXNDC12, PCBP1, MYL6, TUBA1B, ANKZF1, GSTM3, RPS15A, POLR2F, THUMPD1, FLNA, PRKAG1, AIP, MYH9, MIDEAS, TPX2, LARP1, MACROH2A1, RBMX, NRP2, ILF3, RPL21, FRYL, IRF2BP2, HLA-B, RBM14, DDX5, PHPT1, UBR7, EHF, SLC25A5, KLC1, XPC, GTPBP4, MYL1, GPSM1, RAB8A, SNAP23, CKAP4, RUVBL2, PA2G4, TRMT1, TKT, PHGDH, CTTN, SLC4A7, TIMM9, DHRS4, ACBD6, UBP1, SMC4, SUGT1, ALB, UGDH, YWHAB, SPDEF, CEP55, RUVBL1, GPATCH11, DDX3X, MRPL41, CLPP, RBM27, CYFIP2, PRPF8, GPD2, GAPDH, PARG, GLRX, CLTCL1, LDB1, CBX5, SNRPD1, AFAP1, SEPTIN7, LUC7L2, KRT2, USP15, SNRPA, PDCD5, CRNKL1, NDFIP1, C1QBP, DLGAP5, HSPA9, RXRA, SNRPE, CD99, RPS26, USP40, OGT, MIF4GD, BUD31, DIS3, PCDHGA3, XPO6, ATF7, C5orf15, MICALL1, PFN1, UBXN7, ACTA1, RIMOC1, EIF4G1, HNRNPH2, NLE1, TUBA1C, PNPO, SMC3, MED12, PPP5C, UBE3A, HCFC1, SLAIN2, KALRN, ITPRIPL2, H1-2, SKA3, ELAVL1, ADNP, XPO5, PFDN1, TEAD4, MTAP, C2orf66, SSBP2, H2AC12, CDC42, TPR, CPSF6, BTAF1, SELENOH, NMD3, HTATSF1, PRDX1, UBL4A, EPPK1, STX10, COL3A1, RPL37A, PARN, TSEN34, HIKESHI, ALDH1L1, RIMS1, KRT14, RNF2, HLA-C, ACTG2, MT1E, GINS2, ANGPTL2, SH3RF1, NACA, H2AZ1, ITSN1, RPLP0, GNAS, POLR3E, HNRNPL, AHCY, ARID1A, NEDD1, FIS1, HINT1, EIF4H, SS18, DDRGK1, SMCHD1, CHD1, INTS3, PYCR1, IFT74, STAT3, CHEK1, AHDC1, ACVR1B, XRCC4, SCYL3, LRP10, ZMYM4, ANKRD44, SRRT, CKM, RPS21, CAND1, NUCLEOLIN, ARPIN, ATG12, NUDCD3, ZNF24, HNRNPUL1, RPS8, BBLN, NOL6, ACTBL2, TRMT6, ZBTB7A, HNRNPD, LEPROT, SPG21, APOB, EIF1B, RBM3, NUDCD2, TAF9, ISY1, PFDN6, FKBP4, CENPH, GTF3C3, DNAJC8, LSM12, C1QC, TBL1X, POTEB, DHX32, CLTC, CDC37, BUB3, INTS11, GTF2B, GTF3C1, RPL22, XRN2, KDM6A, PIP4P1, KHDRBS1, ACP1, P3H1, ACLY, RPL6, PAPOLA, POLR3D, CCDC12, PZP, PGK1, DNAAF5, SMARCA5, ANK2, PGR, FRMD4A, ZC3H4, UBQLN2, RREB1, TACC1, SMARCE1, AXL, ZGPAT, XPO4, PFDN4, HMCES
Column: PMIC-25-e202400374-s004.xlsx-Protein_counts-Unnamed_0

Paper: PMC12246768
